Paper: PMC4214635 (part 5 of 5)
Gene lists read by software from the paper's tables and supplementary files (Rummagene). Names were converted to human gene symbols, whatever the organism studied; row order is not kept.

Column: pgen.1004772.s004.xlsx-1883_659-Gene_symbol
Genes (457): ZNF749 SACS DIXDC1 PKP2 CEP164 ANKRD13A TAS1R1 PABPC3 AZGP1 SCMH1 MTNR1A ARPP21 EDEM3 RHEBL1 SLC6A13 KLHDC7A GCAT TIE1 ZNF200 SPATC1L DNAJC13 ZNF771 YARS1 AMOT SLC9A2 C1QB IL38 CSMD2 OLFML2A ACTRT3 SLC25A24 NHSL1 RPAP1 NOTCH3 ERICH1 ADAMTS6 MAP2K5 DTNBP1 PDZRN3 TSGA10IP SLC25A28 FGD6 RIF1 LDAH IGFALS OGFOD2 ANO1 HIF1A ABCG5 OR5H1 FITM2 YWHAG ANKRD11 DNASE2B SIGLEC1 HLA-DQB1 ALPL MFAP4 GPM6A DDX51 CSMD3 OR2B11 SPHKAP PRR12 SUPT3H SLC39A2 GPR26 RGP1 MAF1 ZNF254 HIP1R TOP3A NSD1 ENOX2 VIL1 GATA5 FLNC WDR43 NLRP1 COTL1 PEBP4 CUL7 GUCY1B1 TRIOBP TLN2 ANO7 JARID2 SPINT1 CHL1 DVL2 NTNG1 TMEM44 LRP2 HEMK2 GASK1B DMXL1 C11orf24 C5orf47 PARD3 KANK1 GAN RIT1 KLF1 TM9SF3 LAMA5 GALNT15 PCSK5 PARN NECTIN3 RAB31 PLEKHA5 MEGF11 TRMT13 RNF128 IL11RA RAI1 FMO2 ALDH1L1 ZCWPW1 ACO1 PLK1 HLCS PIK3AP1 SLC22A25 EHMT2 BOD1L1 UTP3 ATG2A DOCK8 SOWAHD AK5 EEF2 ZNF30 ADARB2 SHANK1 FANCM COL5A2 MYO9A ACADVL ZNF860 SMAP2 MAG ADRB1 FMN1 CFAP44 IGSF8 FAT4 MIGA1 USP35 ACOX3 LGR5 CT47B1 WDR76 RIOK2 ADCY7 ANK3 SDK2 PRPF40A ABCC1 FFAR1 TUB NFATC4 TOP3B SEC16A MYO1C DSTYK CARMIL1 KNDC1 BRIP1 SOX1 FAM81A KCNK17 RPGRIP1L LRWD1 RUVBL2 ZNF358 FAIM2 SLC37A3 LRRC3 RPL28 NKPD1 USPL1 PRPF39 NBEAL2 CD1C DNTTIP2 ASCL1 MC3R U2SURP CST11 DNAH10 CENPE LRTOMT AP1G1 PDZD7 MYCBPAP FERMT1 NF1 STAT4 NEXMIF LCA5L ZNF786 SLC43A3 DENND1A COL22A1 RPE65 TET1 STXBP2 EMX1 ACTMAP MECOM PROZ CHD5 NTN3 ACTN3 ZFAT PHF21A COL24A1 TRMT10C ZNF333 BUD13 GREB1 TULP4 TUT1 AMER1 GPR179 UCN2 UVSSA MYOM3 KRTAP4-11 PTCHD4 GPR84 TG SLC34A3 SLC5A12 KLHL25 DCAF4 MED30 SF3B2 MTCL2 SLFN5 CD93 FURIN ALDH3A2 ZNF628 L1TD1 CREB3 UNC13D KNL1 NUP155 COL6A2 SYT13 CNKSR1 MRC2 PLCH2 NEIL1 SH2D7 ARHGAP18 DEFB132 HPS3 SLC7A8 PITPNM2 PCNT POR CLCN4 MAN2C1 SFXN1 BPHL SETX DNAH14 TMEM120B MAP3K14 EIF2B1 FBXO45 CGNL1 POLR3A MTOR ARHGAP30 NRCAM AGL HSF4 SWT1 MYOF ACP6 NRIP3 RMI2 ADCY4 INTS1 ZBTB41 ZC3HC1 TNRC18 RCL1 PCIF1 XRCC1 HMX3 PLEC PGGHG PNKP XKR6 AASS ZNF347 CAND2 IGDCC4 SPINK5 SRM NLRP7 COL6A6 PSMD9 FAT2 ARID5A KCNQ2 EXOSC9 POLN AMBN TARDBP PSG2 NFASC NPAS1 PAGE1 DCTN2 TRPM4 TST PURA PRRC2A OR2V1 TBC1D2B CDCA2 PNMA8A EPHB2 NHSL3 DACH1 NHERF2 LGALS9C MUC5B PCMT1 CLDN10 PEX5L ZNF467 MACC1 UNC5B DNAH6 HIVEP3 DRC1 ZNF407 FAM170A VWF SHD GNA11 NVL EXOC3 DDX31 TMC4 MICU3 PLA2R1 DIS3L2 KDM4A YLPM1 LPAR3 TH UNC80 ICMT CELF1 GP2 CCDC22 LPIN3 DNAH1 KRT78 BRD10 ATP9A PES1 WDR75 ATRIP TAS2R3 AP4S1 RNF220 NCKIPSD KCNS3 UTRN KCNK12 CEP152 BLK STAU1 OBSL1 SRCAP COL14A1 PCDH15 DCHS1 AKT1 ITPKA GAREM1 GGA1 ROBO1 PHC2 MBTPS1 ATG2B ZNF75D NFATC1 SIRPG DOT1L LGR4 PTPN4 ZNF774 PDZRN4 ASNSD1 KATNIP PKD1L1 CFHR5 MTA1 SDK1 ROBO3 LIMK1 ZNF219 NOTCH1 HJURP TMEM175 ALG9 C10orf90 ZIC5 HOXB2 ZNF534 SLC12A5 ZNF532 GH2 DMRTB1 PLEKHN1 HTR1F SHROOM4 TRRAP ITIH5 CSH2 ITSN2 DENND4B KRT36 TACC3 ZNF541 AGER ARHGAP40 SYCP2L IGSF9B H1-1 BRCA2 PCDH1 ARHGAP31 DPEP3 QSOX2 ZNF707 HYOU1 ITPRID2 IFT122 NOP9 SLC25A31 FZD10 ANKRD12 PCDHB1 NAV3 TSKS CDH13

Column: pgen.1004772.s004.xlsx-1907_666-Gene_symbol
Genes (341): FCAMR SYTL2 NLRX1 PDPN PTBP1 TMPRSS4 TSGA10IP HMX3 LZTS1 WNT9A CCDC88B OR5D18 MEGF6 DMXL2 ZFP37 PRPF6 TDRD6 SNRNP25 RASSF1 TUBGCP3 PREX1 CAVIN1 DHRS2 KIF17 TEAD1 PIGN VWA5B2 RFX1 BSN IFNAR1 IGSF10 LRCH4 ABCB5 MYH8 SF3A2 RGMA NR2C1 ARMC9 FNDC1 CAPS2 BLTP3B ATM TMEM170A FARS2 BRD4 NRXN3 CTSW PMFBP1 DNAH11 G6PC3 SGSM3 PHLDA2 FSTL4 EPPK1 TMEM87B EOMES ATP11A JAK2 TRIM50 ZNF846 CCNJL PLEKHA7 PKDREJ CSF3R ARID1B TNFSF11 ZMYM4 EIF2AK4 LRRC3 MTOR HSF1 KCNB2 UTP25 SPDYE5 DHRS4L2 EIF3A SAMD4A MMP11 SLCO4C1 COL9A3 FAM110A LRRC8D TRIM62 MMP15 MAP3K8 ZFHX4 CCDC34 C14orf93 WDR62 BOC ABLIM1 CHCHD1 ARHGEF3 RHBDF2 INSYN1 FHDC1 PLPPR4 PKP3 CFTR NOD1 NAGPA CHGA ALG10B ERCC8 SPTBN2 LRRIQ1 SLC24A2 PLEC USP6 SCAF1 COL20A1 SSH3 DPEP3 CYBA MBTPS1 TRIM41 GJB2 RAB44 MPC1L DCBLD1 CBS MMP9 TANC2 LRP2 SYNM FRMD7 LTK TRMU IGSF3 SLC4A8 TIAM2 ANAPC2 DNAH2 KIF13A ZNF585B MIER2 KAT6B ZNF397 MGA ADAMTS16 GLB1L3 AIP MYO5B MUC16 USP33 PCDHB2 SUPT20HL1 RFTN2 NCAM1 ASXL2 ALPI ADAMTS2 ZSWIM5 LRP3 NPHS1 THBS2 POLR1B ODAD1 MPZL1 PIEZO1 ITIH5 ERBB3 SPG7 FRAS1 ITSN1 FBXL7 PHLDB1 ITPR3 CES2 ASAP3 DNAH9 PIEZO2 GALNT18 MKS1 SH2D3C SH3RF2 ABCF3 TSNAXIP1 DMXL1 SLC60A1 ZNF521 IRX3 OVOL3 SCO1 ANKS1A CD320 ANKMY1 CABIN1 MAP1S TSKU SPATA31D1 FSIP2 ENPP2 PLIN3 KDR DNAH6 KDM5C ENPP7 PTGS1 NRG2 TYRO3 RRBP1 COL5A2 PLD3 ADGRL2 NCAPD3 CACNA2D1 MICAL2 TIE1 IL17B CALD1 GPIHBP1 LAMC1 ALDH16A1 SERPINB9 ZNF860 DLL3 BBS5 KIR3DL2 ACE WRN FASN MX1 CCDC88A MYO7B SRPK2 WFDC1 BAAT TMED3 COL7A1 FREM2 IL15RA COBL CYP19A1 PGM2L1 SIRT6 EXO1 AGAP1 DPY19L1 TMPRSS11D PRDX4 TNFAIP2 NEB KLHDC4 CCDC125 SUPT20HL2 FMOD LRIG3 GPS1 MAGEL2 CCDC57 WAPL TRMT6 SOD3 HJURP IDS ABCA5 ARMCX1 CACNA1E KNL1 KCTD3 SEMA6D HECA UPB1 LRRC7 ABCA4 HAPLN4 NUCB1 KDM6B MON1B TTN PCDHB4 TENM2 PGCKA1 IQGAP3 MID1 OBSL1 OR5P3 ZFHX3 RUFY4 LRRIQ4 ASTN2 ZNF711 FOXP1 SLC16A8 UBA6 PPHLN1 SMOC1 C22orf15 MT4 RPL5 TET3 ACACB LGALS13 GLRX2 NAPRT H3C8 SIPA1L1 CAMTA1 WAC OR8S1 USP2 BPIFB1 CSF1R ARHGAP27 ABHD8 TMEM109 PHLPP1 USO1 ITSN2 MDM4 VPS13C TBXAS1 RP1L1 TANGO6 ZFAT SLC39A11 MYOF IQCF3 DOCK1 PARN SPINK6 SOSTDC1 CHM AOPEP CHI3L1 VIRMA ABHD12 CNBD1 XYLT1 CRTC3 CACNA1I SNUPN ARHGEF40 KDM3B B3GNT3 CCDC73 ACTRT3 NALCN PCDHB12 RTTN
